Paper: PMC13600356
Gene lists read by software from the paper's tables and supplementary files (Rummagene). Names were converted to human gene symbols, whatever the organism studied; row order is not kept.

Column: v1.xml-TABLE_A1-Other_PANC_Risk_Gene_With_P_LPV
Genes (6): APC, ATM, BRCA1, BRCA2, MLH1, TP53
